Paper: PMC4773033
Source: Rummagene, which extracts columns of genes from supplementary tables. Genes are given as human symbols even where the study used another organism, and not in the table's order.

Column: cddiscovery201529-s14.doc-0-Target
Caption: expressed genes, at the intersection of apoptosis and survival, are targets of pharmacological compounds (**Supplementary Table S1**)  Click here for additional data file
Genes (22): MMP16, CACNA1S, ATP12A, TIMP2, CACNA1D, PDK1, HDAC4, FLT3, CDK4, HDAC7, PDE4B, RET, CRHR1, ATP1A1, GRIN3B, NAE1, TGM2, TXNRD1, KCNK2, KCNA6, GAA, NR1H4
